Paper: PMC9708467
Gene lists read by software from the paper's tables and supplementary files (Rummagene). Names were converted to human gene symbols, whatever the organism studied; row order is not kept.

Column: atm-10-21-1174.pdf-2-Gene_product
Genes (9): B3GALT2, CA3, CHGB, EPHA3, GPR34, IL1B, PRG4, RELN, TCEAL2
